Paper: PMC9128235
Source: Rummagene, which extracts columns of genes from supplementary tables. Genes are given as human symbols even where the study used another organism, and not in the table's order.

Column: 13148_2022_1290_MOESM1_ESM.xlsx-Table_S1-Table_S1_Members_of_histone_modification_regulators
Caption: Figure **1**  Additional file 1: Supplementary tables
Genes (14): CLOCK CREBBP ELP3 EP300 GTF3C4 HAT1 KAT2A KAT2B KAT5 KAT6A KAT6B KAT7 KAT8 NCOA1

Column: 13148_2022_1290_MOESM1_ESM.xlsx-Table_S1-Unnamed_1
Caption: Figure **1**  Additional file 1: Supplementary tables
Genes (18): HDAC1 HDAC10 HDAC11 HDAC2 HDAC3 HDAC4 HDAC5 HDAC6 HDAC7 HDAC8 HDAC9 SIRT1 SIRT2 SIRT3 SIRT4 SIRT5 SIRT6 SIRT7

Column: 13148_2022_1290_MOESM1_ESM.xlsx-Table_S1-Unnamed_2
Caption: Figure **1**  Additional file 1: Supplementary tables
Genes (34): ASH1L CARM1 DOT1L EHMT1 EHMT2 EZH2 HEMK2 KMT2A KMT2B KMT2C KMT2D KMT2E NSD1 PRDM9 PRMT5 PRMT6 SETD1A SETD1B SETD2 SETD3 SETD4 SETD5 SETD6 SETD7 SETD9 SETDB1 SETDB2 SMYD1 SMYD2 SMYD3 SMYD4 SMYD5 SUV39H1 SUV39H2

Column: 13148_2022_1290_MOESM1_ESM.xlsx-Table_S1-Unnamed_3
Caption: Figure **1**  Additional file 1: Supplementary tables
Genes (22): JMJD1C KDM1A KDM1B KDM2A KDM2B KDM3A KDM3B KDM4A KDM4B KDM4C KDM4D KDM5A KDM5B KDM5C KDM5D KDM6A KDM6B KDM7A KDM8 PHF2 PHF8 UTY

Column: 13148_2022_1290_MOESM1_ESM.xlsx-Table_S2-Table_S2_The_survival_impacts_for_histone_modification_regulators
Caption: Figure **1**  Additional file 1: Supplementary tables
Genes (88): ASH1L CARM1 CLOCK CREBBP DOT1L EHMT1 EHMT2 ELP3 EP300 EZH2 GTF3C4 HAT1 HDAC1 HDAC10 HDAC11 HDAC2 HDAC3 HDAC4 HDAC5 HDAC6 HDAC7 HDAC8 HDAC9 HEMK2 JMJD1C KAT2A KAT2B KAT5 KAT6A KAT6B KAT7 KAT8 KDM1A KDM1B KDM2A KDM2B KDM3A KDM3B KDM4A KDM4B KDM4C KDM4D KDM5A KDM5B KDM5C KDM5D KDM6A KDM6B KDM7A KDM8 KMT2A KMT2B KMT2C KMT2D KMT2E NCOA1 NSD1 PHF2 PHF8 PRDM9 PRMT5 PRMT6 SETD1A SETD1B SETD2 SETD3 SETD4 SETD5 SETD6 SETD7 SETD9 SETDB1 SETDB2 SIRT1 SIRT2 SIRT3 SIRT4 SIRT5 SIRT6 SIRT7 SMYD1 SMYD2 SMYD3 SMYD4 SMYD5 SUV39H1 SUV39H2 UTY

Column: 13148_2022_1290_MOESM1_ESM.xlsx-Table_S6-Table_S6_Differentially_expressed_genes_in_HMC4_cluster
Caption: Figure **1**  Additional file 1: Supplementary tables
Genes (986): ABCA6 ABCA8 ABCA9 ABI3BP ACE2 ACKR1 ACSL6 ACTA2 ACTC1 ACTG2 ADA2 ADAM12 ADAM28 ADAM33 ADAMDEC1 ADAMTS1 ADAMTS2 ADAMTS5 ADAMTSL3 ADCYAP1 ADH1B ADIPOQ ADRB1 ADRB2 AEBP1 AFF3 AFP AGR3 AGTR1 AHNAK2 AIFM3 AKAP12 ALDH1A1 ALDH1A3 ALOX5 ALOX5AP AMIGO2 AMOTL1 ANGPTL1 ANGPTL2 ANK2 ANKRD36B ANO1 ANO5 ANO9 ANTXR1 ANXA1 ANXA10 AOC3 APBB1IP APOD AQP3 AQP9 AR AREG ARHGAP29 ARHGDIG ARL4C ARMCX1 ARMCX2 ARSL ASB5 ASB9 ASCL2 ASPN ATP1A2 ATP8A1 AXIN2 B3GALT5 B3GNT6 B4GALNT4 BASP1 BCAS1 BCAT1 BCHE BEX4 BGN BHLHE41 BHMT2 BICC1 BMPR1B BNC2 BOC BRINP3 BRSK2 C14orf132 C16orf54 C16orf89 C1QTNF3 C1QTNF7 C1R C1S C1orf162 C1orf53 C3 C3AR1 C3orf70 C5AR1 C7 C8orf88 CACNA2D1 CADM1 CALB2 CALCA CALD1 CAMKV CARD6 CASQ2 CAV1 CAV2 CAVIN1 CAVIN2 CBLN1 CBX2 CBY2 CCBE1 CCDC69 CCDC80 CCDC85B CCDC88A CCL13 CCL18 CCL19 CCL2 CCL20 CCL21 CCN1 CCN2 CCN4 CCN5 CCNO CCR2 CD109 CD14 CD163 CD36 CD37 CD53 CD55 CD69 CD84 CD86 CDCA7 CDH11 CDH19 CDH3 CDHR1 CDKN2B CDO1 CDX2 CEL CFAP263 CFD CFH CFL2 CGREF1 CHL1 CHRDL1 CHRDL2 CHRNA3 CHST13 CHST15 CILP CKMT2 CLCA1 CLDN18 CLDN3 CLEC2B CLEC5A CLEC7A CLIC2 CLIC6 CLIP4 CLMP CLU CMKLR2 CNN1 CNTN1 CNTN3 CNTN4 CNTNAP2 COL10A1 COL11A1 COL12A1 COL14A1 COL15A1 COL16A1 COL1A1 COL1A2 COL24A1 COL3A1 COL4A4 COL5A1 COL5A2 COL6A1 COL6A2 COL6A3 COL8A1 COL8A2 COLEC12 COMP CP CPA3 CPE CPEB1 CPED1 CPM CPN1 CPNE7 CPNE8 CPXM2 CR1 CR2 CRACD CREB3L1 CRISPLD1 CRISPLD2 CRYAB CSF1R CSF2RB CSGALNACT1 CTHRC1 CTSE CTSG CTSK CXCL12 CXCL13 CXCL3 CXCR4 CYBB CYBRD1 CYP1B1 CYP2B6 CYP2W1 CYP3A5 CYP4F11 CYP4F2 CYP7B1 CYS1 CYTIP DACT1 DAPK1 DCLK1 DCN DCT DDC DDN DDR2 DEPP1 DES DHDH DHRS9 DKK2 DKK3 DLX3 DLX6 DMRT2 DOC2A DOCK2 DOCK4 DOCK8 DPEP1 DPT DPY19L2 DPYD DPYSL3 DRD2 DSE DUSP1 DUSP15 DUSP4 DUSP9 EBF2 ECM2 ECRG4 EDIL3 EFEMP1 EFNA5 EGR2 EGR3 ELAVL4 EMILIN1 EML1 EMP1 EN2 ENPP2 ENTPD3 EPB41L3 EPB41L4A EPHA3 EPHA4 EPHA7 EPHX4 EPYC EREG ERMN ERP27 ESPN ETV4 EVI2A EVI2B F12 F13A1 F5 FABP4 FABP6 FAM107A FAM13C FAM171B FAM3B FAP FAT3 FAT4 FBLN1 FBLN2 FBN1 FBXO32 FCER1A FCGBP FCGR2A FCGR2B FCGR2C FCGR3B FCRL1 FCRL3 FCRL5 FCRLA FDCSP FERMT2 FGF10 FGF13 FGF7 FGFR2 FGFR4 FGGY FGL2 FHL1 FIBIN FLNA FLNC FLRT3 FMO2 FMOD FN1 FNDC1 FOSB FOXJ1 FOXP2 FPR1 FPR3 FRMD6 FRY FRZB FSTL1 FXYD6 FYB1 GABRP GAL GALNT15 GAPT GAS1 GASK1B GATM GCHFR GDF15 GEM GFPT2 GFRA1 GGH GGTA1 GHR GIMAP6 GIMAP7 GINS1 GJA1 GJC1 GLIPR1 GLIS2 GLIS3 GLRA2 GLS2 GLT8D2 GNAI1 GNB4 GNG4 GOLGA8A GOLGA8N GOLT1A GPC6 GPM6A GPM6B GPNMB GPR143 GPR15LG GPR171 GPR183 GPR34 GPX2 GPX3 GPX8 GRAMD2A GREM1 GREM2 GRM8 GRP GSDME GUCY1A1 GUCY1B1 GULP1 GXYLT2 GZMB GZMK H1-5 H2AC16 H2AC25 H3C2 H4C4 HAGHL HAND1 HCLS1 HDAC9 HEPACAM2 HES6 HHIP HLA-DPB1 HMCN1 HMMR HOPX HOXB2 HOXC6 HPDL HPGDS HS3ST2 HS3ST3A1 HSD17B6 HSPA2 HSPB6 HSPB7 HSPB8 HTR2A HTR2B HTRA1 HUNK HYCC1 ID1 IFI16 IFI44L IGF1 IGFBP3 IGFBP5 IGLL5 IL10RA IL1R1 IL1R2 IL7R INHBA IQGAP2 IRAG1 IRAG2 ISLR ISM1 ITGA5 ITGAM ITGB2 ITGBL1 ITLN1 ITM2A IZUMO2 JAKMIP2 JAM2 JAZF1 JCAD KANK4 KCND2 KCND3 KCNE4 KCNMA1 KCNMB1 KCNQ1 KCNQ2 KCNT2 KCTD12 KERA KIF26B KIT KLF12 KLHL5 KLHL6 KLRG2 KRT23 KRT40 KRT75 LAMA2 LAMP5 LAPTM5 LCN15 LCP1 LCP2 LDHC LGI1 LHFPL6 LIFR LIMCH1 LMO3 LMOD1 LONRF2 LOX LPAR6 LPL LRCH2 LRRC15 LRRC17 LRRC4C LRRK2 LRRN3 LTBP1 LTBP2 LUM LY96 LYVE1 LYZ MAB21L2 MAF MAFB MAGEA11 MAL MAMDC2 MAOB MAP1B MAP7D2 MAP9 MARCO MASP1 MATN3 MCTP1 MDFIC MEDAG MEIS1 MEIS2 MEOX2 MESP1 MFAP4 MFAP5 MGP MICU3 MIF MITF MLIP MLPH MMP13 MMP2 MMRN1 MN1 MND1 MNDA MOXD1 MPDZ MPEG1 MRC1 MRGPRF MS4A1 MS4A15 MS4A2 MS4A4A MS4A6A MS4A7 MS4A8 MSR1 MSRB3 MT1M MT3 MUC2 MUC4 MXRA5 MXRA8 MYADML2 MYH10 MYH11 MYL9 MYLK MYOCD MYOT NACA2 NALCN NALF2 NAP1L2 NAP1L3 NAV3 NBEA NCF2 NDN NEFL NEGR1 NEXMIF NEXN NHSL2 NIBAN1 NICOL1 NID2 NKD2 NKPD1 NLGN1 NLGN4X NLGN4Y NODAL NOTUM NOVA1 NOX4 NPR3 NPTX1 NPY1R NR0B2 NR3C1 NR4A2 NR4A3 NRK NRP1 NT5E NTN4 NTRK2 NUDT10 NXN OBP2B OGFRL1 OGN OLFML2B OLR1 OMD OSBPL1A OSMR OSR1 P2RX7 P2RY12 P2RY13 P2RY14 PALMD PAPPA PAX5 PBK PCDH7 PCDH9 PCDHB16 PCSK1 PCSK1N PCSK5 PDE10A PDE1A PDE4B PDGFC PDGFD PDGFRA PDGFRL PDK4 PDLIM3 PDZD2 PDZRN3 PDZRN4 PEG3 PELI2 PENK PER3 PGM5 PGR PHGDH PHLDB2 PI15 PIK3CG PIPOX PITX2 PKLR PLA2G12B PLA2G4A PLAC1 PLAT PLCL2 PLCXD3 PLIN4 PLK2 PLN PLP1 PLXDC2 PLXNA4 PLXNC1 PMP22 PNLIPRP2 PNMA2 PNMA8A POSTN POU2AF1 POU5F1B PPP1R12B PPP1R3C PRAP1 PRDM6 PRELP PRICKLE1 PRICKLE2 PRIMA1 PRKACB PRKAR2B PRKCB PRKD1 PRR7 PRRX1 PRSS33 PRUNE2 PSAT1 PSPH PTCHD1 PTGDS PTGER2 PTGER3 PTGFR PTGIS PTGS1 PTGS2 PTPN13 PTPRC PTPRS PTPRZ1 PTX3 PWP2 PWWP3B PXDN QKI QPRT R3HDML RAB27B RAB31 RAB3B RAB3C RAMP1 RARRES1 RASGRP1 RASSF10 RASSF6 RASSF8 RBM20 RBMS1 RBMS3 RBP2 RBPMS2 RDX REG4 RELN RERG RERGL RGMA RGS1 RGS13 RGS18 RGS2 RGS4 RGS5 RHBDL1 RIIAD1 RLN2 RNF125 RNF150 RNF157 RNF180 RNF208 RNF43 ROBO1 ROR1 ROR2 RORA RPL10L RSPO3 RTN1 RUBCNL RUNX1T1 RUNX2 S1PR3 SAMD9 SAMD9L SAMSN1 SCARA5 SCEL SCG2 SCG5 SCGB2A1 SCIN SCN7A SCN9A SCRG1 SCUBE2 SDC2 SDR16C5 SELENOP SELL SELP SEMA3E SERPINA3 SERPINA7 SERPINE1 SERPINF1 SERPING1 SERTAD4 SESN3 SETBP1 SFRP1 SFRP2 SFRP4 SGCD SGCE SGK1 SGMS2 SHISA3 SHISAL1 SI SIK1 SLC13A3 SLC16A7 SLC19A3 SLC1A3 SLC22A11 SLC24A3 SLC26A9 SLC27A5 SLC2A10 SLC2A3 SLC30A2 SLC38A5 SLC39A2 SLC39A4 SLC39A5 SLC4A4 SLC6A14 SLC6A20 SLC6A4 SLC7A2 SLC7A4 SLC7A5 SLFN11 SLIT2 SLITRK6 SMAD9 SMARCA1 SMKR1 SMTNL2 SNAI2 SNAP91 SNORC SOBP SORBS2 SORCS1 SOX11 SOX7 SP6 SPACA3 SPARC SPARCL1 SPATC1L SPINK4 SPMIP5 SPMIP6 SPOCK1 SPON1 SPP1 SRGAP2C SRGN SRPX SSPN SSTR5 ST6GALNAC5 STAP1 STC2 STEAP4 STMN2 STON1 STOX1 SULF1 SUSD3 SUSD5 SYN3 SYNC SYNE1 SYNE4 SYNM SYNPO2 SYT4 TAGLN TANC2 TBC1D9 TCEAL2 TCEAL7 TCF4 TCIM TCN1 TEKT5 TENM3 TENT5C TFEC TFPI TG TGFB1I1 TGFB3 TH THBS1 THBS2 THBS4 THSD7A TIAM1 TIMP2 TIMP3 TLR1 TLR10 TLR4 TLR8 TLX1 TM6SF1 TMEM100 TMEM119 TMEM160 TMEM238 TMEM252 TMEM255A TMEM45A TMEM47 TMEM52 TMEM71 TMOD1 TMT1A TNC TNFAIP6 TNFRSF17 TNFSF13B TNFSF4 TNNC2 TNNI3 TNS1 TOX TPBG TPM2 TPSAB1 TPSB2 TRAPPC5 TRIB2 TRIB3 TRIM22 TRIM54 TRPS1 TSHZ2 TSPAN2 TSPYL5 TTLL7 TTPA TUBB6 TWIST1 UBE2E2 UBE2QL1 UCHL1 UCN3 UNC93A USP9Y UST VCAM1 VCAN VGLL3 VIM VIP VNN1 VNN2 VSIG2 VSIG4 VWF WIPF1 WNT11 WWTR1 XKR4 XKRX ZBTB16 ZBTB20 ZBTB7C ZCCHC24 ZEB1 ZEB2 ZFHX4 ZFPM2 ZMAT1 ZNF331 ZNF385B ZNF521 ZNRF3 ZP2

Column: 13148_2022_1290_MOESM1_ESM.xlsx-Table_S8-Table_S8_Gene_signature_identified_by_Boruta_algorithm
Caption: Figure **1**  Additional file 1: Supplementary tables
Genes (68): A2M ABI3BP AHNAK AKAP13 ANTXR2 ATOSA ATP2B4 ATXN1 BLTP1 BMPR2 C7 CAVIN2 CCPG1 CDC42BPA CEP85L CLIP4 CPEB2 CREBRF CRYBG3 DDR2 DMXL2 DST EDEM3 ELK3 EPAS1 ETS1 FGD4 FOXP1 FRMD4B FRY GNAQ GOLGA8N IDS IGFBP5 IL6ST ITGAV KLF9 LIMCH1 LPP LYST MACF1 MEF2A MEIS2 MINDY2 MPDZ MYOF PDE4D PEAK1 PJA2 PTBP2 RAB27A REEP3 REL SECISBP2L SETBP1 SGMS2 SH3PXD2A SLC16A7 SPARCL1 STOM SVIL SWAP70 SYNE1 TCF4 WIPF1 WWTR1 XYLT1 ZEB1

Column: 13148_2022_1290_MOESM1_ESM.xlsx-Table_S8-Unnamed_2
Caption: Figure **1**  Additional file 1: Supplementary tables
Genes (86): ACTL10 AGMAT AHCY ANTKMT BIRC5 BYSL C1QBP CCNE1 CD320 CDC25C CDC45 CENPM CHCHD6 CIAO2B CKS1B CLPB CLPP CYC1 DCXR DDX28 DHCR7 DTYMK ECE2 ENDOG EXOSC4 GADD45GIP1 GINS2 GINS3 HMBS LSM2 LSM4 MARS2 MMAB MRPL11 MRPL12 MRPL2 MRPL23 MRPL38 MRPL4 MRPS23 MRTO4 NAA10 NABP2 NDUFAF8 NHP2 NLE1 NME1 NOC4L NOP16 OXLD1 PDCD2L PHB1 POLD2 POLR2I POLR3K PRDX2 PRR7 RANBP1 RCC1 RNASEH2A RPP40 RRP9 RUVBL2 SAC3D1 SFXN4 SKA1 SLC25A10 SLC25A39 SLC5A6 STOML2 SUV39H1 TEAD4 TEDC2 THOP1 TIMM10 TIMM50 TMEM160 TMEM177 TOMM34 TRAIP TRAP1 UQCC4 WDR4 ZMYND19 ZNF593 ZNHIT2

Column: 13148_2022_1290_MOESM1_ESM.xlsx-Table_S9-Unnamed_3
Caption: Figure **1**  Additional file 1: Supplementary tables
Genes (147): ABCC3 ABCC4 ACTR3 ADAM10 ADGRL1 ALAS1 ALDH3B2 ALG9 APBB2 APOO ASCC3 ASH2L ATF1 ATF4 ATP1A1 BAG1 BAMBI BCL2L1 BMI1 BMP2 CASP9 CCL2 CDKN2C CLTC CNOT4 CP CREB1 CREBBP CREM CRY1 CSNK2A1 DBI DHX8 DNAJB1 DNMT3L E2F6 EED EFNB2 EHMT2 EIF2AK1 EIF4EBP1 ESYT1 F12 FER FEZ1 GALNT1 GAS7 GCLM GMEB2 GPATCH8 GPR82 GTF2B HARS1 HMGA1 HMOX1 HS3ST3A1 IFNGR1 IGFBP3 IL1RAP IMPDH2 ISOC1 ITGA1 JAK2 KITLG LCMT1 LGALS8 LOXL1 MAF MAP3K1 MAST2 MELK MMP1 MNAT1 MPDZ MPL MYCL NAT10 NONO NR2C1 NRIP1 OAT P2RY8 PCDH15 PDGFRA PIK3C3 PJA1 PLCG1 PLOD2 PNRC1 POLE3 POU2F1 PPP1R8 PPP2R5E PRDM1 PREP PRUNE1 PSMB10 PTGER4 PTS RAB4A RCHY1 RELA RFXANK RIPK2 SCAP SH2B3 SIAH2 SIN3A SLC12A2 SLC16A2 SLC38A3 SMAD3 SOX4 SPHK2 SPRED2 SSX3 ST6GALNAC2 STK24 STXBP1 STXBP2 TADA3 TAF15 TCF7L2 TM7SF2 TNFRSF1A TP53 TP53BP1 TRIB1 UBE2E3 UBE2N UCHL1 VEGFC WARS1 XK YBX3 ZAP70 ZNF207 ZNF24 ZNF384 ZNF395 ZNF521 ZNF548 ZNF561 ZNF563 ZNF619 ZSCAN29 ZSCAN4
